Paper: PMC9122887
Gene lists read by software from the paper's tables and supplementary files (Rummagene). Names were converted to human gene symbols, whatever the organism studied; row order is not kept.

Column: 262_2021_3076_MOESM10_ESM.xls-Table_S6-Table_S6_DEGs_of_ICI-clusters_in_the_TCGA_cohort
Caption: Supplementary file10 (XLS 1164 kb)
Genes (569): NDUFA2, MRPL44, SDHB, PBK, GOLM1, TXN2, MAB21L2, RPP25, DPYSL3, TUBB6, LAP3, FH, CERCAM, RAB31, NDUFB4, TAGLN, MRPS15, TRIM47, RPS6KA1, NID1, NDFIP1, SERPINF1, SECTM1, ACP1, TPM2, PARP9, NMB, HUWE1, LRIG1, TK1, CA2, DDAH2, RAB34, GPC1, TMEM219, LGALS3BP, TMBIM6, GTF2A2, LAMA4, LSM3, C1R, CLEC11A, BEX4, COXFA4L3, TNS1, ZC3H12A, PSMG3, NAPRT, RPA2, MRPL39, ARHGAP1, TAPBPL, COMP, DPT, PHGR1, BLVRA, NDUFB3, MAP4, COL6A2, GREM1, FLNC, AURKAIP1, NR2F2, CIB1, GBP4, RPL17, KCNK1, ARL14, PRPF6, APLNR, RNF145, AQP1, TMEM63A, MXRA5, IRF8, GOT1, ETFA, FBXO6, SERF2, ALAS1, MMP11, TMEM179B, CHP1, RAMP2, FAM20C, TMEM37, DKK3, TST, SSU72, C1S, NDUFC1, HTRA1, PLEK2, IGF2R, SCAP, HYAL2, NCK2, A2M, HLA-C, MSN, ABL1, GTF3C6, PIM3, TCEAL4, CYBA, COL1A2, WARS1, MRC1, PPA2, LPCAT1, RNF43, MANF, SPOCK1, VCL, CD3D, COL16A1, PLOD2, MSRB3, PLEKHA4, PABIR2, MYEOV, ZNHIT2, OAZ1, TEAD2, TLE2, IRF1, BRPF3, RARRES2, DCN, PSMB10, MRPL21, ID1, POP7, MGST1, CASP1, POSTN, GSTK1, NOTCH3, ENG, GJA1, SERPINH1, ACTG2, UQCRFS1, C8orf82, TM7SF3, LOX, ZCCHC24, ZFP36L1, GNAI2, BIRC5, LRRC32, KANK2, TUBA1A, CHCHD1, AK2, SULF2, ADPRS, MLXIPL, SOCS1, RAB11A, MRPS7, CD74, FBLN2, ABHD3, MRPL37, ISLR, NKG7, RBX1, RPL9, GSDMB, PLXDC2, LBH, MARCKS, MCAM, COL15A1, LTBP1, TMEM43, GEM, FNDC1, CDC42SE2, DYNC1I2, GLRX5, TSPAN1, SLC25A28, FBLIM1, PXDN, MAGED1, USP11, SERINC3, CD93, CALU, HIGD2A, LOXL1, LRG1, EFEMP1, NDUFB9, SPON2, LAMB1, EMILIN1, SORBS1, BGN, MARVELD1, NDUFS3, COL5A2, ATP9A, BAD, FSTL1, B2M, COL14A1, JAGN1, SH3PXD2B, SEC31A, HTRA3, CDH5, TMEM119, PSMA5, ANKH, NES, TREM2, COX7A2L, INTS10, PSMA4, LCK, IER5, PPCS, MFAP2, C5orf15, FILIP1L, BASP1, S100A11, LDB1, MYO10, COL5A1, ECHS1, RGS5, ARSA, DES, FN1, NANS, SLC40A1, TC2N, SPSB1, TMEM204, CPE, UNG, COL18A1, CYP27A1, SH2D4A, CXCL13, PLN, MRGPRF, IGFBP5, MRC2, SERINC1, ACTA2, ITGB5, PIH1D1, EHD2, ADAM12, TNFRSF14, PALLD, UBE2S, COX7C, GNG5, IGFBP4, CNN1, AEBP1, FBLN1, ACTN1, GSDMD, PSME1, SHC1, MRPL36, APOL2, CSF1R, PLVAP, APOO, C12orf75, MYL9, TOMM22, ITGA11, UBE2T, SLC25A3, MT1M, LUM, AOC3, ADGRA2, UGT8, GTF2E2, S100A14, BATF2, THBS2, AAGAB, TNS3, GLUD1, PLXNB1, TSPAN9, SPARCL1, MXRA8, EID1, DLGAP4, DPCD, COL8A2, CLDN7, CLIC4, COQ5, RCN3, COX5B, PLAT, ACTN4, ITGAV, CLTA, CD248, CCL28, MTX2, PPP1CA, VAMP8, MPDU1, CDCA5, FLNA, PSMA3, TIMP2, LAMB2, ANXA6, PITX1, TM9SF4, REEP4, LOXL2, HNF4A, ITGA5, ADAMTS2, RSU1, OXA1L, HLA-DRB1, LGALS1, ELN, MYL12B, PDIA3, PCNA, NEURL1B, COL6A3, MMP9, SLC6A6, RPL36AL, COL12A1, KIF5B, KCTD12, NDUFA1, FUCA1, COX7A2, ASS1, BTN3A1, MGST2, MRPL15, ADTRP, TNFSF9, NDUFS2, PSMB8, NDUFAB1, GSR, MRPS21, CMTM3, PECAM1, LMOD1, NMI, FXYD3, ZNF32, PDLIM7, PIGR, FAM162A, C5AR1, NFIX, CENPM, PDZK1IP1, JCHAIN, PHB2, BBLN, GSTO1, HSPG2, S100A16, SDC2, PLXND1, ARMCX3, PBXIP1, TSTD1, IFI35, SULF1, ACKR3, CD3E, COPZ1, DERL3, LYSMD2, ALOX5AP, MYLK, ASPN, BSPRY, YARS2, UBAC1, UBE2L6, COL10A1, CEBPD, PLTP, DLST, TMX2, MRPL20, HSPB6, CTSK, CCDC3, DTX3L, VCAN, MARCO, PMEPA1, IFIT3, CCN1, IFI27, DTYMK, TLN1, CD8A, MFAP4, SNX9, COL4A2, NDUFA12, TMSB10, UBL3, GSKIP, GGT7, TMEM171, S100A10, COL1A1, LCN2, TAP1, COL3A1, MRPL54, DVL3, FBN1, SFXN4, SMPDL3A, CYSTM1, CKS2, PPP2CA, NOTCH1, CCL5, C1QBP, CIMAP1B, CRIP2, CD47, MT1E, VWF, PLAC8, TNC, NDUFS4, VDAC2, MAN2B1, SFRP2, SNRPA, SGPP2, STAT1, COL4A1, HCFC1R1, PLBD2, PIM2, CHI3L1, VPS29, ISCU, TEAD3, GTF2B, TGIF2, SVIL, CPXM1, COL8A1, COL6A1, PCOLCE, SMTN, TSPAN3, HLA-E, HNRNPH3, PGAM5, TACC3, PLAAT4, HLA-DRA, PEA15, SFRP4, HSPH1, FIBIN, MAT2B, AXL, CTTN, ACADS, GGT5, S100A6, PDPN, MZB1, MDH1, HLA-DMA, CRTAP, WNK2, DAD1, CMBL, MMP2, NEK6, LAMC1, IL18, LRP1, CALD1, CD2, VIM, CTNNBL1, COQ9, TMUB1, MRPL16, OLFML2B, OASL, UBE2D2, PSME2, HLA-F, PLCG1, AP2A1, LRRC15, COX5A, MMP14, INHBA, SNRPF, IGFBP7, ANTXR1, UAP1, CDH11, CRISPLD2, DUT, PSMB9, TMED2, CTHRC1, THY1, ABHD17C, NOP10, GAS1, PSMD13, NT5C, HINT1, TSSC4, PLA2G2A, EFEMP2, H3-3A, PDGFRB, SUN2, TGFB3, GMDS, BACE2, SARAF, ANGPTL2, F2R, MFGE8, PSMB2, SNRPD1, SIRPA, ETV7, SPARC, MYH9, COL11A1, TES, MRPS35, TMEM126A, H2AX, NONO, DGUOK, GHITM, BST2, SMARCA2, SLIRP, GZMA

Column: 262_2021_3076_MOESM10_ESM.xls-Table_S6-Unnamed_8
Caption: Supplementary file10 (XLS 1164 kb)
Genes (777): GMNN, COL12A1, S100P, GOLM1, COL6A1, ADM, TRIM15, CTSO, PRPF6, BASP1, CHMP4B, PPA2, TDP2, FUT4, FBP1, BUB3, CCDC22, KLF4, PDIA6, MACROH2A2, DLST, TSPAN1, MGST1, HDAC5, CTNNAL1, TUBA1A, HSD17B4, G3BP2, RACGAP1, ECT2, SERPING1, CTDSP1, GSPT1, STT3A, PKIG, SSR2, UBE2K, MCM6, CS, KIF11, LBH, BMP2, VMP1, RNF145, AQP1, TMED5, SFXN4, LAMB2, GRSF1, CYP27A1, PECAM1, CTSF, ZDHHC3, CLDN12, DCHS1, SFRP4, FSTL1, CD81, ANXA6, HSDL2, JOSD2, MAN2B1, PXDN, HADH, SFRP2, DNAJC3, RAB11A, TMED2, PRELP, UNG, TOP1MT, PLEKHO2, ATP2A2, TMEM106C, ATP8B1, TSR2, RARRES2, MRPL50, GRPEL1, ENG, UBAC1, PDLIM7, ODC1, GDI1, C4BPB, ELN, LIMS2, GMDS, SLC35A3, TIMP2, CCN2, MPDU1, PLD3, PDCD10, TMPO, CLINT1, ZC3H12A, TMPRSS2, ACKR1, CRIP2, IDH3G, THBS4, LOXL1, XAB2, HCFC1R1, TLCD3A, IGFBP7, RALY, LIMA1, PPP1R15B, NDUFC1, RHOA, MRPL39, IARS2, GFPT1, TNFRSF10A, TRAPPC6A, LOXL2, VDAC2, PCOLCE, CMBL, PIGR, PPP2CA, CANT1, CRISPLD2, SMARCA4, TMEM45B, RTN3, CDS1, PLBD2, C12orf75, SEC23B, GOT1, MFSD2A, PLVAP, SEC11A, TCEAL4, STARD4, PRAF2, FAM162A, NDUFS2, MRPS27, BSPRY, CCN1, GSR, SORD, GDPD5, SORBS1, C4BPA, SCAP, KANK2, SIRPA, DTYMK, COL3A1, DAP, IL6, TPI1, SERPINA1, DUOX2, TLE2, FDPS, COMP, NMD3, SPCS3, MRC1, PGCKA1, EID1, PLEK2, HSPB6, MGP, UBE2T, COX7A2, PHB2, GALE, MFGE8, CCNB2, SYNPO, ZCCHC24, GDF15, CCNB1, RAB31, DAPK3, CTNNBL1, CXCL3, MMP2, PPP1CC, RAB11FIP3, DCUN1D5, COX5A, NARS1, RGS5, FLNA, CKAP4, HK2, GJA4, TMC5, DDX21, HYAL2, PTGES3, MRPL16, SSR3, SEC61B, LTBP2, NDN, ABHD3, ENO1, NR1H2, TSPAN3, BRI3BP, TNS1, DLAT, KCTD5, CDH11, SLC25A3, BCL2L15, IMMT, PLEKHA4, PLPP1, VRK1, TUBB6, TNS3, ABHD17C, CMTM3, FBXO32, CCT8, RNPEP, PARM1, ECHS1, TAGLN2, HILPDA, DECR2, CSF1R, CUX1, FIBIN, SPARC, ARHGEF1, MMP10, BEX4, GOT2, RSU1, CYBRD1, TXNDC12, CERCAM, USP1, COL1A1, UBE2N, FZD7, RABGGTB, LRP3, PSMA5, CDH5, SCAF1, XDH, METAP2, SH3BGRL, ABCE1, ACTN4, CALD1, ANGPTL2, UGT8, MRPL54, PODXL2, SCNN1A, VAT1, COX7C, SERPINH1, COPZ1, NFKBIZ, TMEM92, TFPT, CCDC3, RBBP4, SNRPD1, GTF2A2, CDC25A, CHCHD1, THY1, COL5A2, MANF, JUP, MRPS15, ITGB2, PSAT1, C3, ARL8A, KCNE3, SPSB1, SULF1, CDC42SE2, ZNF358, BCL10, NECAP1, COL9A2, OTUD5, VASN, METAP1, GNAS, HSPA8, LAMB1, LAMC1, COL8A2, RDH11, ADIPOR1, IL1B, RHOV, FEN1, AXL, ERLIN1, GLRX, GAS1, RFTN1, SLC39A8, MXRA8, PGK1, PNP, TYROBP, TC2N, ATP10B, HSP90B1, TEAD3, SGPP2, ERO1A, PPP1R14A, GART, UQCRFS1, TRMT61A, CEACAM1, EGLN3, MYLK, TAGLN, CDKN3, CD248, COL18A1, PSMB2, POLE3, TMEM119, ASPN, FNDC1, SEL1L3, EMP2, DES, SPARCL1, C1R, CTSZ, TPD52, REEP4, CTHRC1, TFE3, NDUFB4, GALNT7, ACTA2, AEBP1, DVL3, CYB5R3, NRARP, TIMM23, TMEM43, COL16A1, NOTCH3, ITGA11, BCL2L1, SERPINF1, PDIA4, DHX15, TFRC, LRPPRC, CYGB, PMEPA1, UBTF, CNPPD1, FFAR4, ADGRA2, ARHGAP1, GPNMB, PIM3, MAP2K1, PDPN, THBS2, CDK1, FUT2, MAGED2, PODN, LDHA, DPYSL3, C1S, COL6A2, YARS2, PEPD, HDAC1, SH2D4A, SPON2, NCAPD2, CDCP1, AGPAT5, MSMO1, HIGD1A, CXCL1, DLGAP4, SORBS3, PKP2, FBLN1, EFEMP1, ASPH, RBM47, UBE2J1, RPL17, ADAM12, ALAS1, SEC11C, TRIM25, PCIF1, DUOXA2, CCL20, BACE2, YPEL3, NR2F2, ETFA, CD44, GPD1L, EMILIN1, NCK2, NRBP1, PPP2R2A, MAP4, MMP3, SNRPN, PPIB, GHITM, PLAT, RCN3, KPNA2, SUPT5H, EFEMP2, FOXA1, GABARAPL1, GGT7, MYL9, YRDC, GTF2E2, SKP2, CHP1, TIMM17A, ZYX, F2RL1, LSP1, MUC13, PRC1, SVIL, TMBIM6, TYMS, SLC39A14, DHCR24, HTRA1, PXMP2, DKK3, JTB, DDAH1, CD4, HTRA3, PSMD1, SERP1, SERINC1, NDUFAB1, EPN1, AP2A1, NDC1, COQ9, HEYL, MYH9, RAB34, DPT, GPSM3, MMP11, WDR45B, BGN, PLN, IER3, DYNC1I2, SLC6A6, GSKIP, RPL22L1, BPNT1, RPN1, CCNA2, ACP1, PGAM1, IGFBP4, CDCA8, WDR13, CNN1, VEGFB, JAGN1, NUSAP1, VWF, TMEM47, SERPINB1, ISLR, POLR2H, ACTG2, SNRPA1, CAPZA1, MRPL44, LTBP1, NFIX, IGBP1, TPM2, RAMP3, OSTC, PAICS, FILIP1L, MMP9, COL4A2, TMEM204, MFAP4, CTSK, PTGS2, GGT5, POLR3GL, TM7SF3, RRM2, SLC27A2, CIRBP, TSFM, RRAS, PAPSS2, LDB1, MRPL47, ARHGEF16, LETM1, TARS1, SRP9, TK1, MSRB3, RAMP2, SFXN3, TMEM120A, UBQLN1, P4HB, GRN, TMEM165, CXCL2, VIM, TCEAL1, PDIA3, VCAN, INTS10, LPCAT1, SLC31A1, SULF2, PAF1, DDOST, RNF113A, C1QTNF1, PLEKHB2, CRTAP, INSIG1, CHI3L1, COL5A1, LAMA4, CDV3, MAD2L1, VPS29, FBN1, VIP, PALLD, PPP1R18, SLC9A2, FBLN2, HSPA5, ID1, MRPL37, FBLIM1, TGFB3, HSD17B12, AK2, HSPG2, GOLPH3L, PTP4A1, TWF2, RBM38, LRG1, ANTXR1, DDAH2, A2M, TMED10, DCTPP1, CXCL12, GNAI2, ISOC1, SDHB, TRIAP1, DYNLRB1, FKBP8, PLEKHM2, MAB21L2, DCN, MMP14, OCIAD1, SHKBP1, ELF3, BIRC5, LRRC32, OLFML2B, PHLDA3, SPOCK1, COL1A2, SPI1, SLC10A3, LMOD1, H2AZ1, CCT2, IGFBP5, CNOT11, PCBP1, CLDN7, PDGFRB, SLBP, SDC2, COL10A1, MRGPRF, ZBTB4, CPNE1, RHOG, IARS1, HACD3, CXCL8, MARVELD1, NOS2, MCAM, COL11A1, XPNPEP1, AAGAB, TGFB1I1, F2R, FA2H, MSN, ERP44, MRPS35, MARCO, ATP1B1, MAGEH1, G3BP1, CLDN5, LRRC59, TMX2, PPARG, AMD1, RAN, ZG16B, COL6A3, GREM1, ETF1, ACTN1, STX4, SERBP1, AOC3, PLS1, LGALS1, SRP72, MYH11, PBXIP1, LSM3, EZH2, AGR2, NID1, CCNC, WSB2, GLO1, MGST2, CPXM1, CEP55, PEA15, HMGCR, SURF4, CDIPT, CLU, ACP5, SAMD5, PDZK1IP1, SDC3, CLCN3, GLIPR2, POSTN, CCL21, USF2, SCPEP1, SLC50A1, COL8A1, SLC40A1, HSPA9, LTBP3, FN1, UBE2D3, MTHFD2, MXRA5, PPP1R9B, CLEC11A, GTF2F1, MFAP2, SNTA1, NES, TNFSF12, FKBP4, DLGAP5, FAM20C, COL4A1, ERF, ALG2, COL15A1, FH, RAB11B, FHL3, HYOU1, MLEC, LUM, LCN2, COL14A1, ZMIZ2, FCGRT, GALNT3, MRC2, SSR1, PLXND1, LAPTM5, KIF22, FHL1, PQBP1, APOD, TXNRD1, TCP1, POLG, SMTN, TSSC4, LMNB1, SHMT2, PIH1D1, PGAM5, AP5Z1, GPC1, FDFT1, TRMT10C, GAPDH, SLC11A2, CMTM4, EHD2, LMAN1, TBL1XR1, CHAC1, SHC1, UAP1, ABHD10, TLN1, GNPNAT1, DPCD, APLNR, NANS, TREM2, PRDX1, CPE, NEURL1B, TACC3, C1QBP, KIF2C, MRPS18A, FAR2, WDR45, SIAE, HMMR, PBK, ADAMTS2, MED29, SRPRB, CDCA5, QSOX1, TMEM33, ITGB5, USP11

Column: 262_2021_3076_MOESM10_ESM.xls-Table_S6-Unnamed_16
Caption: Supplementary file10 (XLS 1164 kb)
Genes (76): MMP10, PSMB9, HILPDA, INSIG1, POLG, IRF8, ID1, DGCR6L, OSM, BRI3BP, HLA-F, ERO1A, GFPT1, IFIT3, UBE2L6, LTB, NEK6, CXCL13, IL1B, PLAAT4, STT3A, CD3E, NUP153, SSR1, WARS1, CD52, CXCL3, PSME1, MZB1, MSMO1, TFRC, IFI27, CD8A, IL6, PGAM1, DHX15, HYOU1, SASH3, CD3D, VAMP5, SORL1, BTN3A1, SRPRB, DRAP1, IFI35, ETV7, TCP1, MMP3, PTGDS, APOL3, SERTAD1, PSMB8, HACD3, CXCL8, HLA-E, SORBS3, VAMP8, CXCL2, HK2, C8orf82, CD2, TRIM22, HLA-C, NT5C, EPSTI1, PPP1R15B, SLC31A1, SHKBP1, GNPNAT1, GSPT1, NKG7, ACP2, CCL5, HLA-DPB1, IER3, BATF2

Column: 262_2021_3076_MOESM10_ESM.xls-Table_S8-Table_S8_ICI_signature_genes_A_and_B
Caption: Supplementary file10 (XLS 1164 kb)
Genes (1033): PDGFRB, TMUB1, LOXL1, RHOV, NDUFA12, SEL1L3, USP1, ZYX, CYGB, POP7, PEA15, ITGB2, RBX1, EMILIN1, TSR2, NDN, LTBP2, WDR45, FOXA1, LOX, HEYL, BBLN, TMX2, PKP2, PAF1, TIMP2, EZH2, H2AX, PLEK2, TC2N, UAP1, TXNDC12, APOL3, HLA-DMA, GTF2F1, MRPS21, PSMB2, TMED10, TCEAL1, APLNR, SMTN, TFRC, NCAPD2, STARD4, MRPL44, SLC39A8, HSDL2, ITGA11, LDB1, LOXL2, FBLIM1, OSM, PPCS, ATP10B, TEAD2, RNF145, RNF113A, LAP3, IGF2R, PLOD2, SNRPA, SRP72, SIAE, TMEM33, NDFIP1, AEBP1, IL1B, FHL1, SLC40A1, CXCL3, CLTA, ABHD10, SULF2, PSMG3, ZNF358, BCL2L15, GLRX5, KANK2, SNRPN, SRP9, PTP4A1, MYO10, C12orf75, FNDC1, CHP1, RPP25, MSN, RPL22L1, TLN1, HYOU1, PLA2G2A, CCL21, BCL10, ARL14, IDH3G, RPS6KA1, CYP27A1, TYMS, PRDX1, ADIPOR1, ITGA5, ACADS, PPARG, CCNB2, SULF1, TXNRD1, TPD52, CXCL8, PTGDS, XDH, PLAC8, CLU, GTF2E2, MED29, BEX4, C5AR1, PPP1R18, SNRPA1, TRMT10C, NARS1, LAMC1, ZG16B, VASN, CTTN, SOCS1, SCAF1, CD248, NMI, MPDU1, SORL1, DLGAP4, RGS5, GSR, LPCAT1, NID1, ADPRS, BST2, LETM1, TMEM43, CIRBP, NEK6, CLIC4, IARS2, PRELP, FBXO32, DCHS1, NES, NOP10, CD3E, IL6, CYSTM1, ANXA6, XPNPEP1, KCNK1, ELN, GALNT7, TNFRSF14, COL5A1, CD74, GPNMB, PABIR2, UBE2N, NDUFA2, RFTN1, ARSA, WARS1, CDIPT, CYB5R3, BSPRY, LSP1, PIH1D1, CCN2, SURF4, ERP44, NDUFS4, TSSC4, LAMA4, S100A10, ETF1, DLST, SERP1, CDV3, DLGAP5, FAR2, PSME2, PPP2R2A, HSPB6, SLC39A14, FCGRT, PNP, NUP153, NDUFA1, FILIP1L, MYH9, MMP2, COL5A2, HIGD2A, MRPS35, ANTXR1, JCHAIN, ADAMTS2, CNOT11, MRPL21, EHD2, POLR2H, CALU, PLBD2, MFAP2, TMPO, VAMP5, IMMT, HK2, HINT1, AURKAIP1, TBL1XR1, H2AZ1, IARS1, SCNN1A, AAGAB, RRM2, C4BPB, STAT1, METAP1, ECT2, PRAF2, ATP9A, MTHFD2, FBXO6, WDR13, NANS, RHOA, WSB2, YARS2, PLEKHO2, PSMA5, TYROBP, CCT8, CD2, PLXNB1, CASP1, GPC1, TAP1, GGT5, PAPSS2, P4HB, MYLK, GRN, OASL, OAZ1, OCIAD1, TCP1, DHX15, LCK, DKK3, KIF5B, INHBA, PRC1, FBN1, ZNF32, CTSF, CA2, OSTC, LRG1, NDUFB3, XAB2, FH, SMARCA4, CEACAM1, FN1, JTB, DVL3, GHITM, RRAS, TFE3, LSM3, USF2, FUCA1, TSPAN3, LRP1, NOTCH1, STX4, KPNA2, CLDN12, GDI1, DPCD, DRAP1, DYNLRB1, BRI3BP, GSKIP, S100A11, NFIX, COL8A1, CNN1, S100A14, CDKN3, CRTAP, MMP11, CEBPD, DCN, MRC2, GJA1, PCNA, QSOX1, MMP9, PBK, TLE2, SLC25A28, ODC1, TUBB6, ACTN1, BIRC5, C5orf15, REEP4, MAP2K1, KCTD5, DUOX2, AP5Z1, IGFBP7, UBE2S, PLEKHA4, TAGLN2, GLRX, COQ9, TRIAP1, SPON2, SAMD5, CD52, SNTA1, GLO1, F2R, TRMT61A, CTNNBL1, RAB11A, SVIL, C4BPA, TM9SF4, HLA-C, NEURL1B, MFAP4, MARVELD1, NT5C, TGFB1I1, CD81, AP2A1, COL9A2, LRRC15, FXYD3, PDPN, RCN3, TWF2, NDC1, RAB31, COL11A1, TDP2, ACKR1, HADH, SLC9A2, MRPL39, GALE, PSMD13, ZBTB4, ADAM12, DLAT, SKP2, PLXDC2, KLF4, COL14A1, SUN2, NOTCH3, VWF, MXRA5, RPL9, CALD1, MTX2, PHB2, MAT2B, TPI1, GMDS, SIRPA, APOO, PPA2, AGR2, BMP2, SEC31A, HMGCR, MYH11, HSD17B12, BUB3, MRPS7, MARCKS, HSPH1, BCL2L1, FDFT1, SEC61B, S100P, MGST2, PITX1, SEC23B, MGP, BPNT1, MMP14, MRGPRF, SPI1, IGFBP4, MAD2L1, ASPH, GNPNAT1, CCNB1, SERF2, C1R, PLEKHB2, PCOLCE, RACGAP1, AGPAT5, SERINC1, COPZ1, TXN2, PAICS, CRIP2, TNFSF12, TAGLN, CHCHD1, VCAN, IER3, RDH11, RAB11B, PPP1CC, CXCL2, BLVRA, GOT2, AOC3, MANF, GGT7, PLVAP, GMNN, FUT4, MRPL37, TSTD1, VIP, PDIA4, CMTM4, PLS1, TARS1, LIMS2, CDCA5, TPM2, COL18A1, MGST1, HNF4A, BTN3A1, MRPL15, FKBP8, CERCAM, TMEM106C, RPL17, NR2F2, CMTM3, VAT1, PLEKHM2, EMP2, MT1E, KIF2C, PGK1, GDF15, PHGR1, CLCN3, HYAL2, POSTN, CCNC, VDAC2, CUX1, VAMP8, MAGED2, SDC3, KCNE3, NFKBIZ, SERPINA1, PIGR, APOD, GLUD1, CCL20, CRISPLD2, FBP1, UBL3, ARHGEF16, MYL12B, SLBP, TRIM22, NR1H2, INTS10, PDIA3, PGCKA1, SERPING1, HSD17B4, SRPRB, FBLN2, CTNNAL1, MACROH2A2, COL4A1, BGN, TGIF2, ANGPTL2, PLCG1, HSPG2, MLEC, ADTRP, FBLN1, UBQLN1, ALG2, DAP, SLC6A6, GSTO1, MAGED1, EID1, CTDSP1, CTSO, CCL28, ZNHIT2, PSMB9, COQ5, TMEM219, TM7SF3, ISOC1, PLXND1, ALAS1, ACTA2, YPEL3, RARRES2, CDK1, GFPT1, ZCCHC24, SLC31A1, ITGAV, SLC10A3, NDUFB4, BATF2, PSMB8, CDS1, LTBP3, ZFP36L1, POLE3, MCAM, UBE2J1, DECR2, SFRP4, ISLR, COX7C, HLA-DRB1, ARMCX3, TST, VPS29, C1QTNF1, FZD7, TMPRSS2, TSFM, NONO, ATP2A2, ACTN4, TLCD3A, PARM1, SLC35A3, CD3D, MRPS27, RNPEP, TFPT, LRIG1, ARHGAP1, OLFML2B, CXCL1, SLC25A3, CAPZA1, SGPP2, TNS3, PLN, OXA1L, DUT, CD44, POLG, PGAM5, PGAM1, HMMR, CNPPD1, G3BP1, TNC, ABHD3, PBXIP1, SYNPO, COL15A1, GALNT3, RPA2, COL6A1, HTRA1, MZB1, SHC1, ACP2, NUSAP1, ARHGEF1, THY1, CEP55, CXCL12, GDPD5, COX5B, MFGE8, RAMP3, RBM38, HNRNPH3, AQP1, MRPL47, FIBIN, PRPF6, ZMIZ2, CPE, PTGS2, GOLM1, FAM20C, COL6A3, TRIM15, EFEMP2, PPP1R14A, SERPINF1, UBE2L6, TES, RPN1, DCUN1D5, NDUFS3, THBS4, COMP, MLXIPL, GSDMD, FHL3, BRPF3, LUM, A2M, PDLIM7, F2RL1, HLA-DPB1, DAD1, TGFB3, TNS1, COL10A1, IFI35, TMEM120A, TNFRSF10A, COX7A2, LMNB1, MYEOV, VIM, SARAF, DDAH2, SCPEP1, SORBS1, HSPA8, PCIF1, STT3A, SH3PXD2B, GTF2B, PLTP, KIF22, ENG, SASH3, GPD1L, S100A16, RABGGTB, FEN1, OTUD5, SUPT5H, PHLDA3, GZMA, SFXN4, TMC5, HCFC1R1, FA2H, CD4, FLNC, SFRP2, CDH11, RAMP2, THBS2, TOMM22, FSTL1, PLAAT4, CTSZ, GSDMB, ABHD17C, MRPL36, PSMA4, CPXM1, RAB11FIP3, NDUFAB1, DNAJC3, COXFA4L3, ACKR3, SEC11C, GNG5, PXDN, PARP9, RALY, CCT2, CD8A, CENPM, SORD, PALLD, SERPINH1, PODN, TIMM23, COL3A1, DES, ENO1, EGLN3, NCK2, LRRC59, GABARAPL1, GART, CPNE1, ANKH, CIMAP1B, CLINT1, CMBL, SSR2, TMSB10, IRF8, RTN3, TRAPPC6A, NMD3, EFEMP1, DDAH1, UGT8, CDCP1, CYBRD1, HILPDA, PMEPA1, NECAP1, COL8A2, SLC50A1, MRPL16, HUWE1, EPSTI1, COL16A1, GRPEL1, TEAD3, SERINC3, DDOST, TMEM37, POLR3GL, MMP3, SPARCL1, IGFBP5, CLDN5, B2M, PODXL2, VRK1, ADM, COX7A2L, MARCO, KIF11, IER5, PCBP1, LCN2, SNRPF, NRARP, GOT1, HTRA3, TMEM126A, GSPT1, PSME1, ETV7, SSU72, SERBP1, ISCU, MMP10, MDH1, BAD, MCM6, ERO1A, VEGFB, APOL2, SLIRP, RHOG, CCL5, CHI3L1, NDUFB9, RNF43, TMEM63A, CCDC22, HSP90B1, CDH5, GREM1, SSR1, WDR45B, HSPA9, TMEM47, PLD3, PTGES3, MRPS15, LRPPRC, PSAT1, VMP1, BASP1, MRPS18A, TOP1MT, MRPL20, IL18, SSR3, UQCRFS1, ABCE1, CHAC1, GAS1, CCNA2, ASPN, NDUFS2, GBP4, SHKBP1, MSRB3, LMAN1, ABL1, DCTPP1, TCEAL4, CD47, HLA-DRA, SPARC, ADGRA2, COL1A2, CTHRC1, TNFSF9, TMEM119, DAPK3, INSIG1, HDAC1, GTF2A2, PSMD1, HLA-E, LYSMD2, DPYSL3, TMEM165, MAP4, COL6A2, DTX3L, UBE2T, CXCL13, GPSM3, CTSK, CHMP4B, SPOCK1, PDIA6, LDHA, LIMA1, HLA-F, H3-3A, C1QBP, ARL8A, GNAS, MSMO1, HSPA5, SPCS3, JOSD2, PLAT, GJA4, JUP, TMED2, SORBS3, AK2, ATP8B1, CKAP4, PKIG, CSF1R, MYL9, DERL3, CDCA8, RBM47, CDC42SE2, DGCR6L, NDUFC1, G3BP2, MRC1, RAB34, SPSB1, ZC3H12A, GLIPR2, NKG7, CD93, TK1, ERLIN1, SERPINB1, ELF3, SH2D4A, PSMB10, MAB21L2, TUBA1A, SDC2, FFAR4, TAPBPL, SERTAD1, S100A6, DUOXA2, LAMB2, TMBIM6, SNRPD1, PPIB, FDPS, SDHB, LRP3, C1S, TMED5, RAN, ASS1, RBBP4, SLC11A2, PLPP1, PEPD, SEC11A, LAPTM5, ITGB5, UBTF, ZDHHC3, TIMM17A, TSPAN9, IGBP1, ETFA, TACC3, CCN1, DHCR24, LGALS1, GRSF1, ACP1, CKS2, SH3BGRL, PIM3, MAN2B1, DTYMK, LMOD1, FAM162A, COL12A1, SECTM1, HDAC5, YRDC, ERF, JAGN1, PDCD10, COL1A1, WNK2, SMARCA2, LAMB1, AXL, CCDC3, GNAI2, ACTG2, CIB1, VCL, UBAC1, IFIT3, FLNA, C3, MUC13, UNG, ATP1B1, DPT, TMEM92, ALOX5AP, PSMA3, GSTK1, RSU1, PQBP1, PXMP2, MRPL54, AMD1, CYBA, TMEM45B, FKBP4, NRBP1, NOS2, UBE2D2, TRIM25, GAPDH, COX5A, CS, LBH, EPN1, SHMT2, PPP1R9B, COL4A2, DGUOK, UBE2K, PIM2, TREM2, CANT1, NMB, GOLPH3L, GEM, SLC27A2, UBE2D3, PDZK1IP1, ECHS1, HACD3, TRIM47, SMPDL3A, NAPRT, MT1M, USP11, MFSD2A, MAGEH1, TMEM171, TMEM204, PECAM1, LRRC32, SCAP, TMEM179B, LTBP1, SNX9, MRPL50, IRF1, CLDN7, SFXN3, FUT2, ACP5, GTF3C6, RPL36AL, CDC25A, LGALS3BP, IFI27, C8orf82, HIGD1A, PPP2CA, METAP2, PPP1CA, CLEC11A, MXRA8, DDX21, BACE2, KCTD12, PPP1R15B, TSPAN1, LTB, DYNC1I2

Column: 262_2021_3076_MOESM10_ESM.xls-Table_S10-Table_S10_The_differential_frequency_analysis_in_driver_genes_of_somatic_variation_between_HSG_and_LSG
Caption: Supplementary file10 (XLS 1164 kb)
Genes (184): NEXMIF, PKD1L1, MED13, ADGRL3, MYOF, CELSR2, ZC3H18, MSH6, ZNF804B, NAV3, CDH12, TRIM71, ROBO2, DOCK8, TAS1R2, ATP8A2, SFMBT2, FRMPD3, DYNC1H1, LIFR, DNAH3, USP7, MINAR1, PRDM2, DSEL, FN1, TP53, CACNA1E, LRTM3, HTT, LAMA2, MON2, GOLGB1, UBR3, ARHGEF26, SPAG17, SETD1A, TRPS1, E2F7, NLRC5, LCT, CACNA1C, ANK3, MED12L, MUC6, ZFYVE26, KMT2E, CFAP43, COL11A1, RNF213, CNOT12, TRHDE, ATAD5, TPR, ADCY8, DCHS2, PCDH7, COL27A1, DNAH1, KIF26B, ZFHX3, MAGI2, TTC28, HCN1, NALCN, POSTN, MYCBP2, CHD7, FBXW7, DCHS1, LTBP2, ZAN, BMPR2, MGAM, SETBP1, MAP1A, TRIP12, IPO11, DNAH7, PCNX1, NOTCH2, DIP2C, PCDH17, HELZ2, CDC42BPA, LOXHD1, OCA2, CDH18, CHL1, NCOR2, CACNA1S, MKI67, A2M, ITPR2, SYNE1, SPECC1, IGF2R, CABIN1, PIK3CG, DNAJC13, SCN4A, GRIK2, KCNQ3, VPS13C, ASPM, KALRN, UBR4, KANSL1L, KMT2D, TRIO, KANSL1, ATG2A, PREX1, CNTNAP2, MYH11, COL4A4, KIAA0825, CEP192, PLXNB2, CROCC, PCDHA2, MDN1, PCDH18, PKDREJ, LRP2, ZNF521, FREM2, PLCG2, ALK, SETX, HCN4, ANKHD1-EIF4EBP3, FRMPD1, RGS12, TACC2, NCKAP5, MBD5, KIAA1217, CUX2, ENAM, ABCB5, ADGRL2, ADAMTS9, MYO15A, LRRIQ1, ARID1A, DNAH8, PLEC, CARD11, ARHGAP35, NBEA, CCDC88A, ASXL1, ROS1, CHD9, ABCA7, TRPC3, USH2A, SIPA1L1, WNK2, AMOTL1, TLN1, ABCA10, BLTP1, BOC, TNXB, SPTB, ABCA8, SLIT1, F8, MUC16, EPPK1, DOP1A, ADAMTS18, COL19A1, KATNIP, ABCA4, HECW2, CHD8, UGGT2, DNAH10, XIRP2, STAB1, AP3B1

Column: 262_2021_3076_MOESM10_ESM.xls-Table_S12-Table_S12_The_marker_gene_results_identified_in_the_SCEA_database
Caption: Supplementary file10 (XLS 1164 kb)
Genes (95): SLC17A4, PPP1R14D, MT-ATP6, CEACAM5, MT-ND3, MXD1, MT-CO2, CES2, PHGR1, TMEM54, MUC12, COXFA4L3, ST14, MYH14, PRSS3, MUC13, SLC20A1, ITM2C, CEACAM7, GUCA2B, IFI27, AQP8, GPA33, ELF3, LGALS3, KRT20, MISP, HSD17B2, AOC1, SDCBP2, CA12, GUCA2A, SLC26A3, MT-CO3, MT-ND4L, PKIB, SMPDL3A, LGALS4, CA2, TSPAN8, FABP1, CLDN3, CD177, CA1, CLDN7, LYPD8, MYO15B, MT-ND1, MT-ND5, MALL, TRIM31, ANPEP, SFN, AMN, CLCA4, MT-ND2, CLDN4, SLC9A3, MT-CO1, TMPRSS2, CYP3A5, SERINC2, MT-ND4, CA4, SLC26A2, GCNT3, SLC51B, CDHR5, FXYD3, DHRS9, HPGD, EMP1, SRI, DSC2, SGK1, PLAC8, FCGBP, SMIM22, C19orf33, TSPAN1, KRT8, PIGR, CLDN23, SLC44A4, EPCAM, H1-2, SELENOP, MEP1A, SPATS2L, CDHR2, MT-CYB, CEACAM1, TST, PCK1, PRAP1
